Gene lists read by software from the paper's tables and supplementary files (Rummagene). Names were converted to human gene symbols, whatever the organism studied; row order is not kept.

Genes (206): APEX1 APLF ARID3A ARID4A ARID4B ATM ATR ATRIP ATRX BACH1 BARD1 BCCIP BLM BRCA1 BRCA2 CARM1 CCAR2 CHFR CLSPN CTDP1 DBF4B DCLRE1A DNMT1 DNTT E2F1 E2F2 E2F3 E2F4 ECT2 ERCC1 ERCC2 ERCC3 ERCC4 ERCC5 EXO1 FAAP100 FAAP24 FANCA FANCB FANCC FANCD2 FANCE FANCF FANCG FANCI FANCL FANCM FBH1 FEN1 GEN1 GET4 GMNN GNL3 H2AX HDAC1 HDAC2 HDAC3 HDAC4 HELZ HIC1 HMGB1 HNRNPA1 INO80 INO80B INO80C INO80E ISG20 KAT2A KAT2B KDM4A KDM4B KDM4C KMT2A MCM2 MCM3 MCM4 MCM5 MCM6 MCM7 MCPH1 MCRS1 MDC1 MLH1 MORC4 MSH4 MSH5 MTF2 MUTYH NDC80 NFRKB NHEJ1 NOP10 NSMCE2 NSMCE3 ORC1 ORC2 ORC3 ORC4 ORC5 ORC6 PARP1 PARP2 PARP4 PAXIP1 PCNA PES1 PHF1 PHF20L1 PINX1 PML PMS1 PMS2 POLA1 POLA2 POLD1 POLD2 POLD3 POLD4 POLE POLE2 POLE3 POLE4 POLH POLL POLM POT1 PPP1CB PPP1CC PPP1R10 PRIM1 PRIM2 PRKDC PRMT1 PRMT2 PRMT3 PRMT5 PRMT6 RAD23B RAD51C RAD51D RAD52 RBL1 RFC1 RFC2 RFC3 RFC4 RFC5 RMI1 RNF8 RPA1 RPA2 RPA3 RTEL1 SEM1 SFR1 SIRT1 SIRT6 SLF1 SLX4 SMC1A SMC3 SMC5 SMC6 SMG1 SMG5 SMG6 SMG7 SP100 SP110 STAG1 STAG2 STN1 SWI5 TCEAL1 TDP1 TDRD1 TDRD10 TDRD12 TDRD3 TDRD5 TDRD6 TDRD7 TDRD9 TDRKH TERF1 TINF2 TMEM201 TOP1 TOP2A TOP2B TOP3A TOP3B TPP1 TREX1 TREX2 TRIM28 TRIP13 UBR5 UPF1 WRN XRCC1 XRCC2 XRCC3 XRCC4 ZCCHC7 ZMYM2
Column: pgen.1002772.s009.xls-Sheet1-Gene
Caption: Labs. Asterisk: cell lines with deletions in the ATRX gene (see Table 1 and **Table S2**)  List of sequenced genes.(XLS)  Click here for additional data file

Genes (286): ABRAXAS1 ACD ACTR5 ACTR8 APEX1 APLF ARID3A ARID4A ARID4B ATM ATR ATRIP AURKA BARD1 BCCIP BLM BRCA1 BRCA2 BRIP1 CARM1 CBX1 CBX3 CBX5 CDC25A CDC25B CDKN1A CEP164 CHEK1 CHEK2 CHFR CHTF18 CLSPN CREBBP CTDP1 DBF4B DCLRE1A DCLRE1B DKC1 DNMT1 DNMT3A DNMT3B DNTT E2F1 E2F2 E2F3 E2F4 ECT2 EID3 EME1 ERCC1 ERCC2 ERCC3 ERCC4 ERCC5 EXO1 FAAP100 FAAP24 FANCA FANCB FANCC FANCD2 FANCE FANCF FANCG FANCI FANCL FANCM FBH1 FEN1 GEN1 GET4 GMNN GNL3 H2AX HDAC1 HDAC2 HDAC3 HDAC4 HELZ HIC1 HMGB1 HNRNPA1 HUS1 INO80 INO80B INO80C INO80E ISG20 KAT2A KAT2B KDM4A KDM4B KDM4C KMT2A KMT5C LIG1 LIG3 LIG4 LRATD1 LRATD2 MCM2 MCM3 MCM4 MCM5 MCM6 MCM7 MCPH1 MCRS1 MDC1 MKI67 MLH1 MORC4 MRE11 MSH2 MSH3 MSH4 MSH5 MSH6 MTF2 MUS81 MUTYH NABP1 NABP2 NBN NCAPG NFRKB NHEJ1 NOP10 NSMCE2 NSMCE3 NSMCE4A ORC1 ORC2 ORC3 ORC4 ORC5 ORC6 PABPC1 PALB2 PARP1 PARP2 PARP4 PAXIP1 PCNA PES1 PHF1 PHF20L1 PINX1 PKMYT1 PLK1 PML PMS1 PMS2 POLA1 POLA2 POLD1 POLD2 POLD3 POLD4 POLE POLE2 POLE3 POLE4 POLH POLL POLM POT1 PPP1CA PPP1CB PPP1CC PPP1R10 PRIM1 PRIM2 PRKDC PRMT1 PRMT2 PRMT3 PRMT5 PRMT6 RAD1 RAD17 RAD18 RAD21 RAD23B RAD50 RAD51 RAD51AP1 RAD51B RAD51C RAD51D RAD52 RAD54B RAD54L RAD9A RB1 RBBP8 RBL1 RBL2 RECQL4 RECQL5 REV1 RFC1 RFC2 RFC3 RFC4 RFC5 RIF1 RMI1 RNF8 RPA1 RPA2 RPA3 RPAIN RTEL1 RUVBL1 RUVBL2 SFR1 SGO1 SIRT1 SIRT6 SLF1 SLX4 SMARCC2 SMC1A SMC3 SMC5 SMC6 SMG1 SMG5 SMG6 SMG7 SP100 SP110 STAG1 STAG2 STN1 SUV39H1 SUV39H2 SWI5 TDP1 TDRD1 TDRD10 TDRD12 TDRD3 TDRD5 TDRD6 TDRD7 TDRD9 TDRKH TELO2 TERF1 TERF2 TERF2IP TERT TFPT TMEM201 TNKS TNKS2 TOP1 TOP2A TOP2B TOP3A TOP3B TOPBP1 TP53BP1 TREX1 TREX2 TRIM28 TRIP13 TTI1 TTI2 UBR5 UIMC1 UPF1 WEE1 WRN WRNIP1 XRCC1 XRCC2 XRCC3 XRCC4 XRCC5 XRCC6 ZBTB44 ZCCHC7 ZMYM2
Column: pgen.1002772.s009.xls-Sheet1-Official_Name
Caption: Labs. Asterisk: cell lines with deletions in the ATRX gene (see Table 1 and **Table S2**)  List of sequenced genes.(XLS)  Click here for additional data file

Genes (18): BLM E2F2 EME1 ERCC5 FANCM KDM4A KDM4B KMT5C MDC1 MKI67 MRE11 MSH3 MSH5 PRMT5 RAD51C SP110 TOP3B WRN
Column: pgen.1002772.s010.xlsx-Sheet1-Unnamed_1
Caption: of the reads. The rare SNPs that eluded the threshold filter affected 20 genes (**Table S3**)  Sequence alterations in the set of 299 genes analyzed in the ALT cell lines.(XLSX)  Click here for additional data file

Paper: PMC3400581
